Source: Rummagene, which extracts columns of genes from supplementary tables. Genes are given as human symbols even where the study used another organism, and not in the table's order.

Genes (29): CCND1, CASR, ALK, ADAM19, CDC42BPA, CACNA1B, ALPK1, CCNT2, BRAF, AKT1, ATM, SAXO4, CDH1, APC, CDC73, ADAMTSL1, CDK4, BMPR1A, AKT2, CACNA2D3, CCNB2, CDKN2A, ADAMTSL3, ABL1, BAX, COL3A1, ARID1A, BMP2, BMPR2
Column: CJP2-2-166-s003.docx-0-ABCA1
Caption: This supplementary file contains Tables S1 to S5: Table S1. List of genes included in the custom‐made gene panel (n = 115). The total number of genes is shown. Table S2. Coverage for (2A) primary CRC tumours and (2B) metastases to the ovaries. Total reads, mean coverage and percentage of bases covering more than 1x, 10x, 20x and 30x is shown for (2A) primary CRCs and (2B) metastases to the ovaries Table S3. List of mutations in primary CRC tumours and metastases to the ovaries; and mutation profiles. In the first column the variants present in the primary colorectal tumour are shown. In the second column the variants present in the metastases to the ovaries are shown. Discordant variant are shown in italics Table S4. Overlap and differences in mutation profiles of primary CRCs and matching metastases. A number of studies comparing the mutational profile of primary CRCs and matching metastases are shown. Due to the low number of studies a clear pattern cannot be observed Table S5. List of discordant variants detected in KRAS, BRAF, FBXW7 and PTEN and their pathogenicity class  Click here for additional data file

Genes (29): GNAS, JAK3, FAT4, EPHA3, FOXO1, ERBB4, KIT, FES, DSTYK, HOXD4, GUCY1A2, FBXW7, FGFR3, KDR, HIF1A, HOXB4, HOXA4, JAK2, CTNNB1, FGR, IDH1, HOXC4, HRAS, ERBB2, EGFR, GATA3, FLT3, JAK1, FGFR1
Column: CJP2-2-166-s003.docx-0-CSF1R

Genes (29): LIMK2, MAP2K1, PDGFRA, PIK3CA, NTRK3, MET, MDM2, NRAS, MAP2K4, KMT2C, NOTCH1, PANK4, MMP2, BORCS5, MICAL3, PARP1, MAP2K2, MYC, LTK, MMP9, MSH6, MEN1, MYT1, MLH1, MUTYH, MSH2, NTRK1, NEGR1, PMS2
Column: CJP2-2-166-s003.docx-0-KRAS

Genes (24): SYNC, PTPN1, TGFBR1, TGFBR2, TIE1, SMAD7, SRC, STK11, SMAD4, SIAH1, STAB1, SMAD2, TP53BP1, TP53, VHL, RB1, SMAD3, PTEN, RIOK3, RET, PTPN11, SMARCB1, SMO, SRGAP1
Column: CJP2-2-166-s003.docx-0-PRUNE2

Paper: PMC4958737
